Paper: PMC12646653
Source: Rummagene, which extracts columns of genes from supplementary tables. Genes are given as human symbols even where the study used another organism, and not in the table's order.

Column: jci-135-186287-s231.pdf-17-COL3A1
Genes (13): ELN EP300 COL5A2 COL4A1 COL4A5 FBN2 FBN1 DCHS1 EFEMP2 COL5A1 FKBP14 EMILIN1 FBLN5

Column: jci-135-186287-s231.pdf-18-GATA5
Genes (18): MFAP5 KDR LTBP3 NOTCH1 LTBP2 MYLK PRKG1 PLOD1 PLOD3 LRP1 PMEPA1 PRDM5 MAT2A NPR3 LTBP4 MYH11 IPO8 LOX

Column: jci-135-186287-s231.pdf-19-Unnamed_0
Genes (12): SMAD4 SOX18 TGFB2 SKI TGFB3 SLC39A13 TES TGFBR1 SMAD2 SECISBP2 SMAD3 SLC2A10

Column: jci-135-186287-s233.xlsx-Abundances_and_t-Tests-Unnamed_2
Genes (1283): PYGL AFG3L2 NOM1 COPB2 PASK HNRNPU STXBP1 KIF13B GOPC GSTO1 MYL1 PGD RBBP4 XAB2 NOL6 GCN1 AHCY RRBP1 KRT5 TPM2 GCDH SUPT4H1 BASP1 SDAD1 CAT THOC3 RPL32 G3BP2 LZTS2 MATR3 TF SF3B3 CEP120 MYL6 SDHA TOPORS ZRANB2 REXO1 CKM S100A6 YTHDF2 DSP RPL10A RHOC AMY2A TARDBP MTM1 USP9X WDR33 CLASRP RNF40 KRT1 PCP4 CST6 PFKL CANX EIF3F RPS13 NKRF GTF2H4 PSME3 CSNK2B NPTN EIF3A DNAH8 DDOST RAC2 CCT4 RAB10 MARK2 NOD2 LTV1 ABCD3 IFT172 HP PTMA HYOU1 SAR1A CROCC HSPA4L ATP1A3 ATP5F1B SLC25A3 TANC2 HNRNPA1 SCP2 SNRPE LTF DMBT1 NOP56 RPS29 IFT57 RPL7A DDX18 AKR1B15 PWP1 ARPC1B RAB3GAP2 KPNA4 FKBP5 ANP32B FBXO11 SLC25A6 NONO CDKN2A KRT17 PRTN3 SERPINH1 KPNA3 GTF2I KAT7 CSTA XPOT EAF1 MTR CDK5 TRIP13 TRIM28 AKAP3 IRAK1 NEK6 MAP1A ZC3H18 CDK4 ABCG2 RNPS1 TEP1 FLG KBTBD6 SETD2 FARP2 NOLC1 S100A8 RNF111 VCL FBN1 CTSD AIFM1 PABPC4 KHSRP HERC2 RTCB SFXN4 ENO2 S100A11 TUBA1A RPL18A SRSF6 PTCD3 SIGLEC16 TIMM21 BTF3 AKAP8L SPRR3 NEFL LARP1 ZC3H14 SIN3A TUBGCP6 PDLIM7 RALY DHX8 BCR CKB MRPS5 ELOA CBX3 FLT4 PRPF8 COL6A1 MOV10 MCM5 TAGLN2 BHMT ARHGDIA EMD TRIM26 PAF1 TPT1 IFT88 SRP14 SPOCD1 GAR1 GPATCH8 IFT54 ACTR3 MLLT3 IDH2 RPS27 MDH2 HSPD1 EIF5B ETFB PJA2 SFN CLTA CDK12 PFN1 RSL1D1 GSTM5 ELAVL1 EPRS1 PSMA7 CSTB ODF2L CDK11B PDXDC1 CST4 MACROH2A1 ATP5F1D TPI1 OCRL BCLAF1 CRNN ARK2N COIL FBXL19 ZNF326 CAPZB TRIM41 CAV1 HMGCS2 VDAC1 CSNK1E KRT36 YBX1 PRPF6 MRPS33 SIRT1 ATP2A2 YWHAG TIMM50 SF3B2 BPIFA1 LEO1 COTL1 MTDH MCM3 EIF2AK2 CHTOP MTHFD1 CTPS1 MAPRE1 USP11 NUP188 KRT9 NDE1 PARK7 ACAA1 HSPA1B CHERP DOCK7 COX5A IRS4 LSM8 CAND1 PRMT1 HSPA2 ZC3HAV1 SLC1A2 PRPF19 CSNK2A1 CCSER2 RPLP2 PPP2R1A TFRC LYZ TKT HERC5 ACTA2 PRDX6 EZR TSR1 CDIPT HADHA SRI DHCR7 CCT5 DHCR24 MAGOHB MYL12B RPS16 ANKRD11 PABPN1 VIM FGA ILF3 VCP CTTN GC GSTA1 HAS1 DDX5 MYL9 APOA2 RBM39 PGK1 MMP9 LTN1 NPEPPS MMS19 RPS4X GNAS GPBP1 H2AZ1 RPL17 DDX39B RPS11 GPALPP1 MRPS35 CCNT1 KPNA2 EIF3D FLNA NKTR FTH1 ZCCHC2 TRMT1L IFT80 PSMD11 HSPA6 TYK2 CCT6A IDH1 RPS9 RTCA EEF1G C3 TRIM37 DSTN TPD52 ATAD3B EIF4A3 TGM1 ALDH1B1 DDX39A MBP FARSA LUM UBA1 HNRNPD BLM CALD1 POLR2B HUWE1 ILF2 IGF2BP1 RPL35 S100A12 ARFIP1 PAFAH1B1 IFT46 DCAF5 GPD1 NAF1 HDAC2 KRT4 DAZAP1 IQGAP1 RBM15 KRT78 HNRNPA3 RPS25 COL6A2 HTATSF1 PIGR GOT1 CHD3 WDR3 CYCS CPS1 IGF2BP2 PSMA6 MSH6 DLC1 ANXA3 DLAT SNRPB2 SKIC8 PIK3R2 RPL22 CHD8 RPL30 ERCC3 VDAC3 SNW1 ZFR CDK14 ADAR COPB1 RPL11 RPS17 ALDOA DDX50 TNIK MRPS34 SBSN ANXA2 POLE SUCLG2 MAD2L1 COL4A1 SUB1 DNAJA3 GDI1 TELO2 DHX15 RPS3 DHX57 B4GALT1 YME1L1 GSDMA TIMM17B IFT38 MYBBP1A FUS MAGED1 EAF2 AGTPBP1 DNAJC7 AP3M1 DDX41 PEX1 RIOX2 UFSP1 SERPINA3 RPL35A U2SURP UQCRC1 SCLT1 AFF3 ANKS3 ANP32A IPO9 HSPB1 MRPS16 PMM2 TALDO1 RPL19 PLRG1 PPP1R26 CCNT2 GSN TUBB4B MYH9 XRCC6 MYH2 RPS23 AQR REXO2 AKAP9 IPO5 CSRP1 SLC25A13 SERPINA1 SSB RBM22 FLNC SNRPD3 PDIA4 OLA1 FAM32A PSMB5 MAP7D2 KRT31 IFT81 MYH11 CYC1 RPL27 PRRC2B KRT14 TXN EIF4A1 RAB11FIP5 ACAT1 CAPZA2 CACYBP LARS1 PPM1G HACD3 PTK2 BMS1 RAB5C RPS14 RAP1B KRT73 PPIB AFF4 SCO1 MRPS27 ANXA1 JADE3 PIP APOC3 MAGI3 RPS6 NCCRP1 SLC25A4 ANXA11 ALDOB SERPINB3 SSRP1 DNAJC16 CAP1 DDX10 CAPRIN1 CDC5L SMG6 CHD1 LDHA EHD2 UGP2 TCP1 TMEM33 GANAB PKM KLHL15 AKAP17A LRRC59 SNRPA1 KBTBD7 SQOR POLG2 RPN1 PRPS2 TMA7 SLC25A5 MDH1 RPS7 TMED9 GPBP1L1 DHRS4 ERCC2 SERPINB4 SLC4A1AP HK1 WDR77 RPL24 H2BC11 RPL10 CALML5 DHX29 CENPB POF1B LPP PRPF38A HNRNPH1 PSME1 KRT6B ECM1 PA2G4 HSP90AA1 THOC6 SAFB2 RCN1 H2BC12 XRCC5 PSMB6 ENO1 ARHGDIB VDAC2 NOP58 NRAS KRT79 ESYT2 NOP2 H1-5 PCBD1 TBL3 HSP90AB1 TUBB YWHAZ NDUFB5 PRDX4 MRPS15 CCDC124 CFL1 RPL5 SNRPD1 TIMM8B OTC EIF3L UBAP2L RPL7 HSPH1 APOA1 PELO YWHAQ SF3B1 HBA1 PDIA6 ARF4 RSU1 SH3BGRL3 CA1 GOT2 ARHGAP10 ETFA RPL23A EXOC3L4 TLN1 EIF2S1 HSPBP1 IQSEC2 DSC1 TECR NAT10 PARP1 BSG HBD FANCI HSPA9 WDR6 NID1 RPL9 SLC9C1 PHGDH S100P RPS5 YWHAH RPS3A GGT7 ARHGEF2 GSR RPLP0 ATP1A1 MUC5B BLMH EIF5A AHSG BGN KRI1 CRTAC1 HHIPL1 NDUFS2 TJP2 SERBP1 SPTBN1 DKC1 FABP4 TTC27 MYLK SLC16A1 AGR2 TMCO1 AK1 SDE2 H1-3 PRDX5 RBBP6 ELL PDIA3 MCCC1 AP1B1 PCK2 NME2 HBZ IK LMNB1 RPS15A GULP1 SART3 FSCN1 RPL14 APC H2AC11 RIOK3 CDC42 RBM14 AP3B1 DPM1 ATXN2L CDC40 TOP1 H3-7 WDR1 H1-10 SERPINB12 CORO1C ABCF2 SPEN ALDOC POLDIP3 FGG EIF3B DCAF1 HSPA4 TUBB6 HNRNPAB RPL31 PHB2 CCT2 ATP5F1A COL12A1 DCD MIOS FGB PRRC2A ACAA2 RACK1 IPO8 PSMD3 TIMM8A MPO YWHAE TRIP6 CFAP20 SNX33 CKMT1A HDGFL2 PLP1 CPSF2 BAG5 EIF3I SLC25A1 GNL3 PGAM5 EEF1D GTPBP4 BPI DCAF8 RPL27A IFT52 SAP18 CLTC PRDX3 HNRNPF CLCA1 PPP1CB KPNB1 H1-2 DDX21 IPO4 GFPT1 PSMA1 ZNF687 RPL4 APRT THOC2 ACLY LCP1 GALNT11 SRCAP HNRNPA2B1 DHX36 KPRP LDHB SEC61A1 FLG2 MEX3B TIMM13 FAM193B VAPB POLRMT HRNR FKBP8 LGALS3 CA3 HNRNPUL1 RPS2 WDR43 RPL36A CDC73 ITGB1 MIF MRPS23 ATAD3A RPL26 SPTAN1 RBMX CPSF1 SERPINB6 RUVBL2 ELOB POSTN DSE KRT6A DSG1 TSPYL2 PRMT5 TNC PCBP1 SND1 CNDP2 PRRC2C QPCTL USP7 PLIN2 HEATR1 A2M RPS19 PDLIM3 TOMM70 PSMA4 SEC61B FN1 HMGB2 IWS1 SKIC2 LPL PCBP2 SRSF8 ERH IMMT PRKAR1A KRT2 SERPINB1 DNAJA1 KRT77 TUBB2A GNL2 DNAJC11 EEF1B2 SRPK2 CCT3 NPC2 ATP5PO NACA PSMD2 AK2 SAMHD1 ALYREF SLC35E1 MRPS9 WDR91 ELANE ANKRD28 NME1 NEXN S100A9 DEFA1 YTHDC2 GM2A S100A7 AFF1 LGALS4 NKAP GLUD1 IFT56 DHX9 SDHB USP39 DYNLL1 CTR9 RRAS CPA4 PTPN14 ETHE1 HSPE1 KRT8 HSPA5 DES RPL15 SYNCRIP RPS28 NUP205 FBXO3 CALU DROSHA PUF60 TGM2 TXNL1 RPL37A SF3A3 DDX1 HMGB1 SMTN SUPT16H ACIN1 TOE1 PABPC1 RIOK1 ATIC YWHAB HSP90B1 ACO2 ARID5B ACP1 ST13 TUBB2B RPL6 RPS15 CKAP5 SLC25A11 RPL18 APOD HDAC6 UBR5 EIF3H DSC3 ELL3 DIMT1 FXR1 RPS26 COX7C PCLO PSMA5 SIRT2 PKP1 NANS PWP2 H1-0 CAD COL1A1 DNAJB6 DNAJA2 UPF1 PRDX2 PSMB4 GMDS U2AF2 PNN PRICKLE3 CRNKL1 DDX6 PRSS1 SKP1 ICE1 HNRNPC CMPK1 KRT80 ARF3 SRSF7 DBN1 SORT1 H3C1 MKRN3 FAU LASP1 CUL4B PLS3 TGM3 DYNC2I1 LPO ELF5 KRT16 DARS1 STAU1 EIF3E CDK9 DHX35 RPS20 FLNB RPL36 KRT27 COL6A3 MRPS31 EIF4B ANXA6 MTREX GPRASP2 SNRPD2 CYB5A NCBP1 HNRNPM GAPDH YTHDC1 RUVBL1 RPS10 KDELR1 RARS1 UACA RPL28 YBX3 TPM1 DMKN HNRNPR TCF25 EIF2S2 PHB1 PLEC PSAP HLTF MAGED2 CDKL1 TUBA4A PPP5C CHCHD3 PPIA BTN1A1 CMSS1 CCT7 NOL11 PSMC2 DNAAF10 RPS21 RANBP1 DNAH6 ATP6V1A WDR75 LCN2 HADHB HNRNPL CORO1A PRPF4 SLC25A22 GPI PDLIM5 PCNA TAGLN3 USP19 SET STT3A HSPA8 KDM4A BRD2 GSTP1 IMPDH2 DDA1 BAG2 H2AC4 WDR5 ANXA5 DDX24 DUSP19 CAVIN1 C1QBP SIAH1 RAD18 AP2A1 PHF8 PGM1 TMSB4X MAGT1 CCT8 ALB SEC13 KRT18 XIRP2 P4HB CIAO1 SRPK1 RAD23B ARPC2 RADX TPM4 CNN3 ARPC4 ARG1 SRP9 FAM199X CLIC1 SRSF3 ALDH2 LCN1 KPLCE SCGB1D2 ATP5MK EIF4G1 EFTUD2 NUCLEOLIN PYGB MAP1S NCBP3 TAGLN C1orf35 ANXA4 RPL13A CASP14 HNRNPK RPS27A PTMS STUB1 DHX37 IARS1 KRT10 PGRMC1 RPL23 PPP6R3 ELL2 RPAP3 SYNM USP1 RPL38 HADH CS CDSN NUP93 ATRX ZNF638 ABCB9 CSNK2A2 CKAP4 DDX17 RRP12 AP3D1 XDH FANCD2 CNN1 FBL EIF3G CTSB HDC DDX3X IFT74 DAP3 TCAF1 RPL34 KRT19 PTGES3 FKBP4 SF3A1 RPS24 FABP3 TPM3 ACTB DPYSL2 PDLIM1 MSN DPT UBE2NL EEF1A1 PRKDC FASTKD4 FKBP1A COL1A2 PPP6C JCHAIN IFT70A RAB11B HBB OXA1L ATP5IF1 H1-4 S100A10 DNAJB11 SFPQ COXFA4 FHL1 UBTF NPM1 EIF3CL RTF1 GNB3 RPL12 CDC45 FMR1 SAP30BP EEF2 CDC123 AGK SRRM2 ALDH6A1 PTBP1 SLC25A12 EPB41L2 LGALS7 TUFM DECR1 LARP7 AZGP1 ATP1B1 ADH1C SMU1 RPL22L1 TCOF1 PSMD4 SPTLC1 RAN PRSS3 ZC3H11A CALR MUCL1 LRPPRC PPP2R2A CTNNA1 JUP CDC37 MFAP1 SUMO3 RCN2 METTL17 TMSB4Y DDX46 KRT81 LMNA LBR OBSL1 CTSG RRP1B HINT1 STIP1 PRDX1 SUPT5H MPZ KRT84 TENT4A ZNF200 COL4A2 RPL21 AHNAK TRIM32 ACTN4 CCDC88B FOLR2 SUGT1 FASN EIF2S3 RPL3 RPL39 TNRC18 FAM120A RPS8 PGAM1 LCN15 THOC5 RPS12 THRAP3 SNRPB SERPINA12 FABP5 SNRNP200 HBG1 HECTD1 COPA GGCT MLLT1 RPL8 HSPA1L PEBP1 CHD9 EIF3K RPS18 FXR2 FIP1L1 URI1 DDX23 SLC25A10 FRG1 GPATCH4 MRPS22 RBM8A ATP5F1C AHCYL1 BPIFB1 PPP6R1 LONP1 RCC2 TWF1 CDH17 SNRNP40 HNRNPA0 LGALS1 DLST PSMD6 ZG16B CBR3 SYCE1 RPL13 SEC16A BYSL KRT7 MYL11 GSTA5 SPRR1B H4C1 RPLP1 DHX30 SON SCO2 RPL29 CAMK2B GLO1 PRPF3 THOC1 AKR1A1 BRD8 CORO1B CWC22 HSD17B12 ACTN1 SDC1 C19orf53 KRT13 EIF3M STMN2 MRPS25 IPO7 MRPS7 FAR1 DDB1 G3BP1 NUCB1
